Paper: PMC12512622
Source: Rummagene, which extracts columns of genes from supplementary tables. Genes are given as human symbols even where the study used another organism, and not in the table's order.

Column: 12920_2025_Article_2225.nxml-Table_2-GENE; 12920_2025_2225_MOESM3_ESM.xlsx-CYP-Gene
Genes (5): CYP2C19 CYP2C9 CYP2D6 CYP3A4 CYP3A5

Column: 12920_2025_Article_2225.nxml-Table_3-GENE
Genes (25): A2M ABCA1 ABCB1 ACE BCHE BIN1 CHAT CHRFAM7A CHRM1 CHRNA7 CLU CR1 EXOC3L2 HLA-B HLA-DQB1 HLA-DRB1 IDE IL1B IL6 LDLR NBEA PICALM PRKCE PSEN2 SLC35A2

Column: 12920_2025_2225_MOESM3_ESM.xlsx-Others-Genes_1_gene_per_cell
Genes (15): BIN1 CLU CR1 EXOC3L2 HLA-B HLA-DQB1 HLA-DRB1 IDE IL1B IL6 NBEA PICALM PRKCE PSEN2 SLC35A2
